Paper: PMC9712851
Gene lists read by software from the paper's tables and supplementary files (Rummagene). Names were converted to human gene symbols, whatever the organism studied; row order is not kept.

Column: ERJ-00062-2022.pdf-4-SLC38A1
Genes (27): ADSS1 ASNS ASNSD1 ATCAY ATP2B4 CAD CLN3 CPS1 GLUL GLYATL1 GMPS MECP2 NIT2 NR1H4 PFAS PHGDH PPAT PYCR1 PYCR3 RIMKLA RIMKLB SLC1A4 SLC1A5 SLC38A2 SLC38A5 SLC38A6 SLC7A11

Column: ERJ-00062-2022.pdf-5-Unnamed_9
Genes (6): GLS PHGDH PYCR1 PYCR2 SLC1A4 SLC1A5

Column: ERJ-00062-2022.pdf-5-Unnamed_10
Genes (7): ASNS GLS PHGDH PYCR1 PYCR2 SLC1A4 SLC1A5

Column: ERJ-00062-2022.pdf-6-Unnamed_9
Genes (11): GLS GLUD1 PHGDH PYCR1 PYCR2 SIRT4 SLC1A4 SLC1A5 SLC38A1 SLC38A2 SLC38A5

Column: ERJ-00062-2022.pdf-6-Unnamed_10
Genes (12): ASNS GLS GLUD1 PHGDH PYCR1 PYCR2 SIRT4 SLC1A4 SLC1A5 SLC38A1 SLC38A2 SLC38A5
